Paper: PMC7365377
Gene lists read by software from the paper's tables and supplementary files (Rummagene). Names were converted to human gene symbols, whatever the organism studied; row order is not kept.

Column: rccm.202003-0541OC.nxml--Gene
Caption: Author disclosures
Genes (9): TMPRSS11A, FURIN, TMPRSS2, PI4KB, ADAM17, ADAM10, ACE2, TMPRSS11D, CTSL
